Source: Rummagene, which extracts columns of genes from supplementary tables. Genes are given as human symbols even where the study used another organism, and not in the table's order.

Genes (9): GDAP1 GJB1 HARS1 MFN2 MPZ NEFL PDK3 PMP22 SH3TC2
Column: sj-docx-1-tej-10.1177_20417314241310508.docx-0-Gene

Genes (6): HARS1 MPZ NEFL PMP22 RAB7A SH3TC2
Column: sj-docx-1-tej-10.1177_20417314241310508.docx-0-CMT_subtype

Paper: PMC11898049
